Source: Rummagene, which extracts columns of genes from supplementary tables. Genes are given as human symbols even where the study used another organism, and not in the table's order.

Genes (6): FASLG TEK SOX10 PGF SNAI1 VEGFC
Column: CAM4-6-1049-s001.docx-1-Symbol
Caption: with hematoxylin and manually dehydrated and coverslipped. Antibody against FABP5 is listed in Table **S3**  Table S1. Primers and oligonucleotides. Table S2. PCR array results. Table S3. List of antibodies  Click here for additional data file

Paper: PMC5430096
